Paper: PMC10172980
Gene lists read by software from the paper's tables and supplementary files (Rummagene). Names were converted to human gene symbols, whatever the organism studied; row order is not kept.

Column: glad018_suppl_supplementary_material.docx-1-Subject_Number
Caption: along with EC, malate and lactate, and a depletion of pyruvate (all extracellular; see **Supplementary Figure 1**)  Click here for additional data file
Genes (18): C3, SUPT20H, POLR3H, C6, CD82, C2, PLAC8, NUCLEOLIN, C7, TBL1XR1, CKLF, POLR3F, POLR3E, C5, C4A, C9, POLR3G, C12orf57
